Paper: PMC7022456
Source: Rummagene, which extracts columns of genes from supplementary tables. Genes are given as human symbols even where the study used another organism, and not in the table's order.

Column: biomolecules-10-00079.nxml--Reference
Genes (12): CD44, ABCG2, CD177, ALDH1A1, DPP4, PROM1, LGR5, ITGB1, CD24, CXCR4, THY1, ALCAM

Column: biomolecules-10-00079.nxml--CSC_Markers
Genes (5): ABCG2, FUT4, ALDH1A1, ABCB5, CD24
